Paper: PMC10891398
Source: Rummagene, which extracts columns of genes from supplementary tables. Genes are given as human symbols even where the study used another organism, and not in the table's order.

Column: tlcr-13-01-112-supplementary.pdf-0-Unnamed_0
Genes (13): AKT1, CDH1, CTNNB1, EGFR, GNAS, GRM8, JAK2, MYCL, NF1, NFE2L2, PDGFRA, RUNX1, SMARCA4

Column: tlcr-13-01-112-supplementary.pdf-0-Unnamed_1
Genes (14): ALK, APC, CDKN2A, EGFR, ERBB2, H3C2, HRAS, KEAP1, MYCN, NOTCH1, NRAS, PIK3CA, RYR2, STK11

Column: tlcr-13-01-112-supplementary.pdf-0-Unnamed_2
Genes (15): APC, ARAF, BRAF, CTNNB1, EPHA5, FGFR1, HSPH1, KEAP1, KIT, NF1, NRAS, NTRK3, PTEN, SMAD4, TP53

Column: tlcr-13-01-112-supplementary.pdf-0-Unnamed_4
Genes (14): BRAF, BRCA1, CDKN1B, ESR1, FBXW7, HRAS, MAP2K4, MDM2, MET, NTRK1, POLE, PPP2R1A, RET, TP53

Column: tlcr-13-01-112-supplementary.pdf-0-Unnamed_5
Genes (12): BRCA1, BRCA2, CDKN2A, FBXW7, FGFR2, IDH1, MAP3K1, MET, MTOR, NTRK2, PTEN, RICTOR

Column: tlcr-13-01-112-supplementary.pdf-0-Unnamed_6
Genes (10): BRCA2, CDKN2A, CSMD3, FGFR3, GATA3, IDH2, MYC, NTRK3, RB1, ROS1
